Paper: PMC6770066
Gene lists read by software from the paper's tables and supplementary files (Rummagene). Names were converted to human gene symbols, whatever the organism studied; row order is not kept.

Column: cancers-11-01290.nxml--Rearrangement_Partners
Caption: regions of various partner genes, which have collectively been designated as the PTC genes (**Table 1**)  Oncogenic rearrangements in childhood thyroid cancers related to the Chernobyl accidentCCDC6 (also H4)PRKAR1ANCOA4 (also Ele)GOLGA5 (also RFG5)TRIM24TRIM33 (also RFG7)KTN1RFG9 (also MBD1)SPECC1LSQSTM1AKAP9AGKSND1MBPPORZBTB8AMACF1TPRBANPETV6PAX8CREB3L2ALK
Genes (8): SQSTM1, BANP, SPECC1L, POR, MACF1, ZBTB8A, MBP, SND1
